Paper: PMC9512793 (part 3 of 3)
Source: Rummagene, which extracts columns of genes from supplementary tables. Genes are given as human symbols even where the study used another organism, and not in the table's order.

Column: 41467_2022_33351_MOESM5_ESM.xlsx-23_mutation_profiles-C82-C85_C96
Caption: Profile_2 of 23 major tumor sites based on the ICD_10 classification system (Supplementary Data **1_Sequencing data_23 mutation profiles**)  Supplementary Data 1
Genes (95): STAT3, ARID2, BTG1, MITF, KDM5A, SRC, BCORL1, MYB, MEN1, MYD88, KMT2A, AXIN1, KEL, GATA6, TET2, PDGFRB, ERBB4, ABL2, PRDM1, ATRX, PMS2, FAT1, BCOR, NOTCH3, CBL, GATA2, JUN, IL7R, RB1, SDHA, FGFR1, INHBA, ALK, SETD2, NCOA2, FLT1, SYK, TIPARP, CSF1R, MAP2K1, MYCN, NRG1, PREX2, ACVR2A, ASXL1, CDKN2A, KRAS, BCL6, NPM1, NSD1, TP53, PTPN11, CD79B, ERBB3, CHD4, NOTCH1, KIT, BCR, LRP1B, CREBBP, SMARCB1, KMT2D, LMO1, FAS, FBXW7, KMT2C, SMAD2, KDM6A, ARID1A, JAK2, AXIN2, TGFBR2, EP300, BRD4, NSD2, CAMTA1, CEBPA, BRAF, PIK3R1, MRE11, ARID1B, GABRA6, TNFAIP3, EPHA7, KAT6A, FAT4, LYN, JAK3, TET1, NTRK3, TBX3, WT1, PIK3CD, CXCR4, FGF12

Column: 41467_2022_33351_MOESM5_ESM.xlsx-23_mutation_profiles-C92-C94
Caption: Profile_2 of 23 major tumor sites based on the ICD_10 classification system (Supplementary Data **1_Sequencing data_23 mutation profiles**)  Supplementary Data 1
Genes (23): NOTCH2, DNMT3A, MAP3K1, NRAS, RNF43, NSD1, DAXX, CREB3L2, ASXL1, TMPRSS2, EPHA5, MSH6, BCORL1, NRG1, ATM, PTK6, TET2, HGF, PIK3R1, PIK3CG, JAK2, CBL, PDK1

Column: 41467_2022_33351_MOESM5_ESM.xlsx-LUAD_Sex-Smoking_Status-CN_LUAD
Caption: Profile_2 of 23 major tumor sites based on the ICD_10 classification system (Supplementary Data **1_Sequencing data_23 mutation profiles**)  Supplementary Data 1
Genes (343): FANCA, FGF3, PLCG2, TNFRSF14, PRKACA, PDGFRB, FLT1, TENT5C, ROS1, SDHB, CCND1, RPTOR, XPO1, STAT3, U2AF1, FGF23, XRCC2, CDKN2C, PRSS8, ASXL1, PTCH1, NOTCH3, TOP1, GRM3, SMAD3, PARP3, ATM, MSH6, KMT2C, NFIB, AMER1, CDKN2A, KDM5A, STK11, BCR, PIK3R2, SUFU, EPHB1, AXL, FLT4, MED12, JUN, MAP2K4, YES1, KDR, GATA4, IDH1, FUS, EPHA3, APC, CDC73, PRKCI, JAK2, TMPRSS2, CD79B, EPHA5, KMT2A, PDGFB, SETD2, RARA, KRAS, IKZF1, SMO, KDM6A, FH, ERRFI1, BRCA2, RAF1, MCL1, VHL, GATA1, MSH2, TGFBR1, ARID1B, XIAP, TFE3, NUP93, FRS2, AKT1, GNA11, ESR1, PPP2R1A, BLM, TBX3, RECQL, PRDM1, CREB3L1, BTK, CHD2, BRAF, TYK2, PMS2, INPP4B, RANBP2, ALK, NFKBIA, ADGRA2, JAK1, SDHA, IGF1R, CDK4, LYN, SMARCA4, IL7R, FLCN, ERBB4, TET1, TSC1, DAXX, EGFR, LZTR1, MDM2, PRKDC, SMAD2, FANCD2, MUTYH, FLI1, CSF1R, ATRX, PIK3CA, DDR2, MST1R, CCND3, CCNE1, NTRK1, ETV1, SS18, IDH2, ARAF, RUNX1T1, POLD1, AKT3, BRIP1, FGF4, GATA6, TET2, CCN6, PTEN, CHEK1, PRSS1, MYCN, SOX9, FGF12, AR, NF2, PIK3CB, CRBN, MAP2K2, NSD2, ERBB3, NTRK2, NF1, POLE, TIPARP, GATA2, MDM4, BARD1, FGF6, ETV5, FANCC, CAMTA1, ARFRP1, KIT, PIK3R1, ETV6, SSX1, DNMT3A, SMAD4, GNAQ, RUNX1, FAT4, MEN1, CREBBP, MERTK, FGF19, CARD11, NCOA2, RB1, ITK, FANCE, EMSY, NCOR1, MRE11, DDR1, MPL, RAD52, KEL, RAD51D, PDCD1, PDK1, PARP1, SMARCD1, AXIN1, PAK3, SDHC, EZH2, SF3B1, GID4, FGFR4, ARID2, KAT6A, EP300, EPHA7, SNCAIP, TNFAIP3, HSP90AA1, MITF, PIK3CG, FYN, EPCAM, LCK, CHD4, FANCL, CD79A, CDKN1B, KEAP1, EWSR1, MAP3K1, TCF7L2, CSF1, GATA3, PIK3CD, CDK12, RICTOR, BRCA1, MLH1, STAG2, JAK3, PTPN11, FAT1, SOX10, BCOR, MAP3K13, HGF, ARID1A, NTRK3, CDH1, AXIN2, SRC, DICER1, CYP17A1, ACVR2A, RET, PDGFRA, GNAS, SYK, MTOR, IRF2, BCORL1, RBM10, PREX2, INHBA, ZNF217, LRP1B, ATR, TP53, IRS2, ABL2, CCND2, IRF4, TET3, CREB3L2, CEBPA, SOX2, CXCR4, NBN, WT1, AURKA, RAD51C, NR4A3, MYCL, NKX2-1, COL1A1, FANCG, CBL, NOTCH1, ACVR1B, NSD1, ERG, H3-3A, MAP2K1, CIC, STAT4, PAX5, SMARCB1, PBRM1, CTCF, NRG1, FLT3, ERBB2, ETV4, FBXW7, FGFR3, DOT1L, BCL2L2, CTNNB1, GABRA6, MYC, RNF43, TSC2, RAD50, CHEK2, PTK6, KLHL6, GLI1, MYB, FAS, TEK, SPEN, NOTCH2, TAF1, NFE2L2, KDM5C, BCL2L11, RAD54L, FEV, FGFR1, RHOA, HSD3B1, CTNNA1, SOCS1, QKI, PIK3C2B, NOTCH4, BTG1, ABL1, IKBKE, TSHR, GRIN2A, BRD4, FGF10, MET, KMT2D, FANCF, TGFBR2, FOXL2, BAP1, IGF2, FGFR2, CDKN1A, FUBP1, CYLD, HNF1A

Column: 41467_2022_33351_MOESM5_ESM.xlsx-LUAD_Sex-Smoking_Status-Unnamed_4
Caption: Profile_2 of 23 major tumor sites based on the ICD_10 classification system (Supplementary Data **1_Sequencing data_23 mutation profiles**)  Supplementary Data 1
Genes (321): FOXL2, FBXW7, MITF, NSD1, FUBP1, GNAQ, GRIN2A, AKT2, GRM3, AXIN1, GATA1, FOXP1, TENT5C, FANCG, PPP2R1A, STAG2, KMT2D, RAD50, TIPARP, FGF6, MYCN, MLH1, CAMTA1, TET3, ETV1, GNAS, NUP93, ARID1B, NOTCH4, ACVR1B, U2AF1, GLI1, CD79A, BCR, FRS2, SMAD2, PRSS8, IDH1, RPTOR, POLE, NFIB, IDH2, DOT1L, IL7R, PIK3CB, ROS1, CCN6, SMO, MEN1, PTCH1, ERG, JAK2, BLM, BRIP1, CDK6, ERBB3, FGF23, WT1, AKT1, PARP2, AKT3, CBFB, SF3B1, GATA3, FGF10, FLT3, EPHA3, ERBB4, DAXX, TCF7L2, MCL1, CCND1, FLT1, TSC2, PRDM1, CCND2, CYLD, ETV4, NTRK3, EGFR, STAT3, BAP1, SOX2, HSD3B1, YES1, MERTK, MSH6, KDM5C, FYN, KMT2C, NCOR1, IKBKE, NCOA2, PDGFRA, BRAF, TGFBR2, FGF3, ERRFI1, KDM6A, PLCG2, FGF14, JUN, BRCA1, BRD4, TGFBR1, NR4A3, PRKDC, POLD1, EMSY, VEGFA, MAP2K2, ZNF217, MET, MST1R, MSH2, BCL2L1, DDR1, PDK1, MRE11, LZTR1, EZH2, SETD2, RXRA, PRKCI, PAX5, PARP1, TSC1, CHD2, QKI, DDR2, CSF1R, MAP3K13, FOXO1, KEAP1, RUNX1T1, PARP3, PRKN, MED12, LRP1B, ESR1, CUL3, SNCAIP, CDK12, PTPN11, TMPRSS2, CDK8, PREX2, GATA2, HNF1A, EWSR1, AR, SMAD4, BCL2, MDM2, STK11, GSK3B, EP300, NPM1, CBL, PIK3CD, MUTYH, SDHC, KLHL6, AMER1, APC, HGF, ETV5, CTNNA1, RB1, SDHA, BCL6, MYB, SUFU, PRSS1, ACVR2A, ATF1, SMARCA4, ATR, PMS2, KIT, FH, AXL, RAD54L, RAF1, FAS, ATM, CDH1, PAK3, BCL2L11, CREB3L2, BRCA2, PTEN, INHBA, FGF4, FANCA, EPHA7, FANCL, BTG1, KDM5A, CREBBP, ABL1, CD79B, RANBP2, CRBN, ZNF703, PIK3C2B, RBM10, NFKBIA, FLCN, LYN, TAF1, RNF43, GATA4, REL, ARID1A, FGFR4, RARA, SPEN, GATA6, PBRM1, RUNX1, NOTCH2, MDM4, BCOR, PIK3CA, EPHB1, NOTCH1, IKZF1, AURKB, NRG1, VHL, CSF1, IRF4, KRAS, INPP4B, JAK3, DNMT3A, ARID2, TSHR, KEL, ABL2, CARD11, CRKL, PDGFRB, FANCF, GABRA6, KAT6A, NKX2-1, CTNNB1, RICTOR, CEBPA, FGFR1, EPHA5, SMAD3, SMARCB1, MTOR, NOTCH3, IRS2, XPO1, PIK3CG, TP53, ADGRA2, PIK3R2, FLT4, BCORL1, NRAS, XIAP, SOX9, CXCR4, GID4, NSD2, CHD4, LCK, DICER1, ITK, MPL, HSP90AA1, FLI1, MAP2K4, ERBB2, SS18, MAP3K1, ALK, FAT4, KMT2A, MYCL, NBN, NF1, IGF1R, SRC, ATRX, TBX3, FAT1, FGF12, TEK, TYK2, COL1A1, FGF19, TET1, CIC, PIK3R1, CTCF, TFE3, NTRK2, BTK, RET, NTRK1, BARD1, FEV, KDR, CDKN2A, CDC73, ASXL1, NFE2L2, JAK1, PDCD1, MAP2K1, RAD51C, TET2, PALB2, CDKN1A

Column: 41467_2022_33351_MOESM5_ESM.xlsx-LUAD_Sex-Smoking_Status-Unnamed_8
Caption: Profile_2 of 23 major tumor sites based on the ICD_10 classification system (Supplementary Data **1_Sequencing data_23 mutation profiles**)  Supplementary Data 1
Genes (367): RAD51C, ERRFI1, RHOA, ARAF, NCOR1, SOX2, FGF4, JAK2, KMT2D, GLI1, GNA13, RBM10, KAT6A, MST1R, IKZF1, PREX2, ATM, CD79A, AR, ERG, BRAF, TSC1, NF2, BMPR1A, PTEN, SOCS1, CDK6, BRD4, COL1A1, STK11, EPHA7, PALB2, SDHB, CDKN2B, MYB, GRIN2A, ATR, MEN1, PDCD1, INHBA, RAC1, KLHL6, BCL2, CREB3L2, RPTOR, RET, U2AF1, SMARCB1, CTNNB1, CCND2, SNCAIP, RICTOR, MDM4, FGFR1, MYC, NCOA2, CCN6, IDH2, XPO1, PDGFB, FBXW7, CTCF, CDKN1B, PRKDC, CHD4, CDK4, GATA4, NKX2-1, CHD2, TET2, XIAP, FYN, ARID2, MITF, NTRK3, FRS2, CARD11, FH, FLT1, EP300, ASXL1, RAD51D, NOTCH4, FANCF, RB1, CDK12, AKT2, MSH2, BCOR, IL7R, NOTCH3, EZH2, SUFU, TOP1, CBL, PDCD1LG2, CBFB, EWSR1, FGFR2, CCND1, TET3, HRAS, AMER1, FGF19, PRKCI, SOX10, CUL3, CREB3L1, TSHR, PDGFRB, SMAD2, FEV, FOXO1, FANCL, RAD50, STAT4, NRAS, FUS, KEAP1, SMAD4, BAP1, RAF1, ARID1B, ETV5, SDHD, TYK2, EPHA5, PTCH1, RUNX1T1, NSD2, FLT3, KDM6A, PDK1, DDR1, POLD1, RAD52, CTNNA1, FOXP1, PRKAR1A, ETV1, LYN, CDH1, H3-3A, PIK3R2, IRF2, PIK3CB, MAP3K1, RUNX1, TIPARP, BCR, BLM, ESR1, KEL, CAMTA1, IRF4, CHEK2, TMPRSS2, DAXX, APC, FANCD2, GATA1, PRSS8, TCF7L2, HNF1A, GABRA6, TNFAIP3, NPM1, MAP2K2, NTRK2, GATA6, ATRX, CREBBP, PARP1, PARP2, PRSS1, TBX3, SRC, CRKL, SMO, ERBB2, FANCA, LZTR1, PIK3CG, MUTYH, GNAS, KMT2A, CYP17A1, CYLD, FGF10, ZNF217, SMARCA4, SSX1, KIT, BRCA1, NFE2L2, MCL1, AKT3, AXIN1, ERBB4, FOXL2, DOT1L, ERBB3, ABL1, ITK, PTK6, AURKA, MYCL, FUBP1, TEK, FGF14, MAP2K4, EPHB1, NBN, FGF3, PARP3, TP53, INPP4B, KDM5A, GATA3, RARA, SMAD3, NOTCH2, TENT5C, ZNF750, TAF1, PRKACA, BCL2L11, RAD54L, STAG2, BCL2L1, PPP2R1A, RANBP2, MAP2K1, PTPN11, LCK, AKT1, NUP93, HSD3B1, RNF43, PLCG2, AXL, MPL, XRCC2, BCL6, GNAQ, MAP3K13, BRIP1, CDKN2A, MERTK, CCNE1, PIK3C2B, FANCG, GRM3, SPOP, BCORL1, KDM5C, NTRK1, SPEN, CSF1R, PAX5, NR4A3, MSH6, PRDM1, FANCE, NF1, ACVR1B, GSK3B, ACVR2A, PAK3, JUN, KMT2C, ZNF703, PDGFRA, MET, BRCA2, ABL2, ROS1, EPHA3, CSF1, PIK3CA, CEBPA, RAD51B, FLCN, CRBN, LMO1, STAT3, REL, CHEK1, HGF, FGF6, PMS2, CXCR4, PIK3R1, CDKN2C, CIC, JAK1, MED12, MYCN, FLT4, SDHA, NFKBIA, MRE11, KRAS, IGF1R, POLE, ADGRA2, IRS2, LRP1B, SMARCD1, RECQL, SETD2, FGF23, EGFR, NRG1, WT1, IDH1, VEGFA, EPCAM, DDR2, TET1, FGFR3, TNFRSF14, FAS, MDM2, GATA2, BTK, FANCC, JAK3, NSD1, AURKB, DNMT3A, GNA11, FAT1, IKBKE, CDKN1A, NOTCH1, TFE3, SF3B1, IGF2, RAD51, DICER1, BTG1, FAT4, KDR, CDC73, MTOR, TGFBR2, ATF1, ETV6, PBRM1, SYK, ALK, TGFBR1, HSP90AA1, CCND3, EMSY, BARD1, FGFR4, YES1, NFIB, FLI1, PIK3CD, ARID1A, SOX9, TSC2, CD79B, CDK8

Column: 41467_2022_33351_MOESM5_ESM.xlsx-LUAD_Sex-Smoking_Status-Unnamed_12
Caption: Profile_2 of 23 major tumor sites based on the ICD_10 classification system (Supplementary Data **1_Sequencing data_23 mutation profiles**)  Supplementary Data 1
Genes (91): LRP1B, BARD1, RAD50, PTCH1, BRAF, FAT4, PREX2, PARP3, RBM10, AR, STAT3, NF1, NCOA2, RAD54L, LYN, SSX1, KRAS, MYB, CHD2, PTEN, MST1R, PAK3, TBX3, ZNF750, IRF4, CXCR4, FAT1, ATM, RXRA, AXL, WT1, PIK3C2B, KDM5A, BRCA1, CTNNB1, NSD1, RET, COL1A1, ALK, ROS1, KAT6A, CSF1R, SMAD3, PRSS1, MAP2K1, TSC2, MAP2K4, FGF14, BCOR, ETV4, FLT1, CDKN1B, NOTCH3, ERBB2, NSD2, EPHB1, GATA1, AKT2, RB1, INPP4B, PALB2, KLHL6, PRKDC, KMT2A, BCR, KEAP1, CARD11, RPTOR, MED12, CIC, PTPN11, APC, SETD2, GATA4, JUN, EP300, MERTK, ATRX, TET1, ADGRA2, TENT5C, BCORL1, CSF1, STK11, TP53, SUFU, EGFR, PIK3CA, PDGFRB, ATR, FEV

Column: 41467_2022_33351_MOESM5_ESM.xlsx-LUAD_Sex-Smoking_Status-U_S__LUAD
Caption: Profile_2 of 23 major tumor sites based on the ICD_10 classification system (Supplementary Data **1_Sequencing data_23 mutation profiles**)  Supplementary Data 1
Genes (163): SOCS1, FANCA, ATR, SMAD4, EPHA5, RPTOR, BRCA1, JAK3, TSHR, BLM, FGFR1, ESR1, PDGFRB, TP53, CTCF, SF3B1, MPL, ARID1A, TSC2, POLD1, PTCH1, PIK3R2, DICER1, CUL3, MEN1, WT1, TNFAIP3, RB1, AKT3, BAP1, KMT2C, TET2, JAK1, AKT1, IL7R, ARAF, RAD54L, ERRFI1, CHEK1, CDKN1A, PTEN, PARP1, AXL, MITF, CDK4, NOTCH3, MAP2K1, AR, PMS2, FH, PIK3CA, POLE, ATM, RAF1, NUP93, CARD11, BRCA2, NF2, DDR2, JAK2, PIK3R1, CREBBP, CSF1R, MST1R, TGFBR2, MSH2, PTPN11, CDK12, KDM5C, GLI1, RBM10, AXIN2, MSH6, EGFR, BRD4, GATA3, GRIN2A, SMARCA4, RARA, ERBB4, ATRX, NOTCH2, PIK3CB, TGFBR1, SMAD2, ERBB2, MED12, ARID2, MET, ALK, HNF1A, MAP3K1, STAG2, STAT3, NSD1, NKX2-1, STK11, AXIN1, BRAF, MTOR, RAD51B, BCOR, BRIP1, SETD2, CDKN2A, GSK3B, CDH1, XPO1, PRDM1, PALB2, CRKL, ERG, NFE2L2, CTNNB1, FGFR3, CDKN1B, APC, DNMT3A, CBL, FOXO1, MAP3K13, BCL2L11, XIAP, TENT5C, NFKBIA, U2AF1, EPHB1, DOT1L, CDC73, ARID1B, RNF43, NRAS, PIK3CG, SOX9, MDM4, IRS2, NTRK3, SDHC, RAD50, CEBPA, FLT3, KIT, EP300, FOXP1, GATA2, NF1, FAT1, SMO, RICTOR, FGF3, KDR, KRAS, EPHA3, SMARCD1, CIC, ROS1, GNA11, FBXW7, BTK, SPEN, FGFR4, TET1, ETV1

Column: 41467_2022_33351_MOESM5_ESM.xlsx-LUAD_Sex-Smoking_Status-Unnamed_20
Caption: Profile_2 of 23 major tumor sites based on the ICD_10 classification system (Supplementary Data **1_Sequencing data_23 mutation profiles**)  Supplementary Data 1
Genes (254): ERRFI1, CDKN1A, FOXP1, PIK3CA, RAD50, SRC, INPP4B, NKX2-1, IGF2, AKT1, EPHA5, KDM6A, STAT3, RPTOR, SDHD, CHEK2, PIK3CG, CUL3, NF2, CIC, KMT2A, MED12, CDKN1B, SPEN, ARID2, CHEK1, ATRX, CTNNB1, DNMT3A, PTCH1, GRIN2A, NSD1, NOTCH3, NBN, SMO, MTOR, IRS2, FANCC, MAP2K1, NOTCH1, MPL, KMT2D, NRAS, MYCN, MYD88, RAD51B, TET2, CDC73, PLCG2, FGFR2, FANCA, EZH2, IGF1R, GNAQ, FH, AR, PTPN11, CD79B, BCL2, SMAD2, PTEN, EGFR, FGF3, TET1, JAK3, IDH1, MSH2, GATA3, FGFR3, NTRK2, ASXL1, SETD2, TCF7L2, RAD51D, STAG2, REL, TBX3, JAK2, CDK6, ARAF, BRAF, XPO1, HGF, DDR2, TNFAIP3, KEAP1, MUTYH, FAT1, EP300, CCND1, NFKBIA, RHOA, GATA1, KDR, AXL, GATA2, CDK4, CDK8, RICTOR, TNFRSF14, MDM4, CTCF, IKZF1, FLT3, TP53, MAP3K13, NTRK1, PRDM1, CARD11, BARD1, RBM10, ETV1, MET, SMARCA4, ALK, AURKB, TSC2, AKT2, FOXO1, GSK3B, MYC, ROS1, FUBP1, PDGFRA, INHBA, ATM, IRF4, SUFU, TSHR, FBXW7, IL7R, NUP93, XIAP, JAK1, NF1, POLE, PBRM1, GLI1, RAD51C, TENT5C, EPCAM, ERBB4, PMS2, KDM5A, TOP1, RNF43, LMO1, PRKAR1A, ATR, BLM, BRD4, CDK12, SYK, PPP2R1A, CDKN2A, MST1R, RUNX1, SMAD3, NOTCH2, SDHB, KDM5C, SDHA, BTK, RAF1, MLH1, SOX9, MITF, CCND3, YES1, FLT1, CCNE1, PIK3CD, ABL1, MAP2K4, EPHB1, AURKA, BCL6, PIK3R2, BCOR, FGF4, PDGFRB, CBL, CDKN2C, TGFBR2, MCL1, BRCA1, CDH1, FLT4, EPHA3, SMAD4, RAD54L, GNAS, FGF19, NCOR1, NFE2L2, ERG, NTRK3, PDCD1, ERBB2, TMPRSS2, BRIP1, DICER1, AMER1, FGFR1, ARID1B, NPM1, ESR1, MEN1, APC, BAP1, POLD1, STK11, PAX5, PALB2, SPOP, RARA, KMT2C, BRCA2, KRAS, XRCC2, MAP3K1, ERBB3, AXIN1, AXIN2, U2AF1, DAXX, MSH6, MDM2, RET, GNA11, TSC1, CSF1R, TGFBR1, DOT1L, FGFR4, MAP2K2, FOXL2, WT1, PARP1, RB1, ETV6, AKT3, CXCR4, CREBBP, JUN, NOTCH4, HNF1A, PIK3R1, ARID1A, IKBKE, RAD52, SF3B1, EPHA7, KIT

Column: 41467_2022_33351_MOESM5_ESM.xlsx-LUAD_Sex-Smoking_Status-Unnamed_24
Caption: Profile_2 of 23 major tumor sites based on the ICD_10 classification system (Supplementary Data **1_Sequencing data_23 mutation profiles**)  Supplementary Data 1
Genes (99): ERBB4, CDK12, AKT3, SOCS1, BRAF, PTPN11, IL7R, GLI1, ERRFI1, ERBB2, CBL, FLT3, BCL6, ABL1, KDM6A, STAT3, KDR, NTRK3, PDGFRA, FGFR4, JAK2, TGFBR1, EZH2, KRAS, MAP2K4, TET2, PIK3CD, RICTOR, CIC, SMO, SMARCA4, PTEN, GATA2, EPHA5, PLCG2, PIK3CA, SPOP, ARID2, BRCA2, CREBBP, CSF1R, NOTCH3, MDM4, SPEN, ATRX, ARAF, AXIN2, U2AF1, AKT2, CTNNB1, DNMT3A, ATM, PBRM1, MET, EPHB1, BRCA1, APC, ALK, MED12, NFE2L2, NOTCH2, CARD11, DOT1L, TP53, RAD50, MST1R, EGFR, MCL1, PDGFRB, CHEK2, SF3B1, TNFAIP3, FLT1, NSD1, IDH2, NTRK2, SDHA, GNAS, MTOR, RBM10, MDM2, IGF1R, GATA3, EPHA3, KEAP1, FLT4, NKX2-1, INPP4B, POLD1, RB1, ARID1A, ATR, NF1, SETD2, PIK3CB, STK11, FGFR1, CDKN2A, REL

Column: 41467_2022_33351_MOESM5_ESM.xlsx-LUAD_Sex-Smoking_Status-Unnamed_28
Caption: Profile_2 of 23 major tumor sites based on the ICD_10 classification system (Supplementary Data **1_Sequencing data_23 mutation profiles**)  Supplementary Data 1
Genes (246): RBM10, FLT3, BLM, KRAS, ATM, JAK3, IKZF1, CDH1, RUNX1, CBL, FOXP1, RHOA, PDGFRB, CCNE1, TGFBR2, STK11, AXIN1, ROS1, NOTCH2, PIK3CD, CDK12, SUFU, MAP3K1, CIC, APC, PIK3CB, MSH6, CREBBP, NRAS, PIK3R2, MED12, TGFBR1, EPHB1, MET, PTEN, FLT1, SMAD4, CCND1, BRCA2, NF2, DAXX, KDM5A, TENT5C, AKT1, NFE2L2, CDKN2A, MDM2, DOT1L, NUP93, ARID1B, CD274, SF3B1, ERBB4, KIT, ALK, SMARCD1, PALB2, AXIN2, XRCC2, BRAF, PDGFRA, STAT3, BRD4, FGF4, JUN, INHBA, PMS2, EPHA5, ARID1A, KDM5C, RB1, EPHA3, MEN1, GRIN2A, CBFB, SRC, ASXL1, SMARCB1, MAP2K1, FBXW7, REL, RET, PIK3CG, FGFR4, TCF7L2, CDK4, CDC73, FOXO1, BRCA1, CCND3, LMO1, MPL, JAK2, FGF3, MAP2K2, FGFR2, MAP2K4, RAD50, TNFAIP3, GNAS, PRDM1, ATR, HRAS, ATRX, SDHA, RPTOR, IKBKE, STAG2, PARP1, FGFR1, TSC1, SMAD2, GLI1, YES1, RAD51D, MAP3K13, CDKN1A, PTPN11, CXCR4, DDR2, FAT1, AMER1, BCL2L11, AXL, CD79B, PPP2R1A, FH, DNMT3A, TSHR, NPM1, FUBP1, EGFR, FLT4, ERBB2, TSC2, TOP1, NTRK1, CARD11, AKT3, ABL1, KDM6A, NBN, CTNNB1, GATA3, WT1, HGF, NF1, SYK, NSD1, GATA2, SOX2, VHL, POLD1, NKX2-1, FANCC, FOXL2, FYN, U2AF1, IDH2, RNF43, RAD51B, CSF1R, PBRM1, MYD88, NOTCH3, GSK3B, SETD2, SOX9, EP300, NTRK3, EPHA7, ETV6, TP53, SPOP, IDH1, MUTYH, ERBB3, CDK8, GNA11, NOTCH1, MDM4, KDR, CUL3, ERG, BTK, IGF1R, MTOR, CDKN2C, SMARCA4, CHEK2, POLE, FGFR3, MYCN, PLCG2, BMPR1A, BRIP1, AKT2, TBX3, INPP4B, GATA1, FANCA, NTRK2, PIK3R1, MYC, AURKA, JAK1, PIK3CA, BARD1, ARID2, CHEK1, NFKBIA, SDHD, ESR1, IL7R, TNFRSF14, BCOR, IGF2, IRF4, EZH2, TET1, KMT2D, IRS2, MLH1, CTCF, RICTOR, PDCD1, NCOR1, SMO, DICER1, RAD51C, XPO1, SMAD3, NOTCH4, KEAP1, MST1R, BAP1, TET2, SPEN, PTCH1, BCL6, AR, TMPRSS2, ETV1, MSH2, CDK6, MITF

Column: 41467_2022_33351_MOESM6_ESM.xlsx-LUAD_CN-Gene
Caption: Only samples with treatment-naïve status were retained for the mutational signature analysis (Supplementary Data **2_Treatment status data**)  Supplementary Data 2
Genes (329): GNA11, MYC, FANCD2, RARA, MITF, EZH2, KEL, PTPN11, SUFU, SETD2, DDR1, RECQL, SRC, STAG2, MUTYH, CAMTA1, NSD2, RICTOR, YES1, FUS, FLCN, CDKN2A, ESR1, PREX2, CRBN, CHD4, NOTCH3, PAX5, HSD3B1, BAP1, FANCC, MCL1, KRAS, FGF3, GABRA6, FGF12, NTRK2, CTNNB1, FANCE, EPCAM, FGF4, CYLD, CHD2, NRG1, QKI, BRCA2, AXL, CDKN2C, PIK3R2, PAK3, RAD51C, PDGFB, COL1A1, CHEK1, ERRFI1, FGF10, ETV1, ERBB3, TIPARP, EPHA7, CHEK2, SPEN, SDHA, PIK3CG, CEBPA, BLM, JAK3, H3-3A, BCL2L2, CYP17A1, PIK3CD, DDR2, NKX2-1, TYK2, RUNX1, ALK, XIAP, FYN, TENT5C, NFKBIA, GATA6, POLE, ARID1A, FLT4, SYK, PIK3C2B, EWSR1, SOX9, FGFR1, SMAD2, FRS2, GNAS, GATA1, AURKA, JAK2, CCND2, SOX10, PTEN, TP53, FLI1, RAD54L, EMSY, NOTCH4, NSD1, INPP4B, INHBA, MYCN, SMO, SMARCA4, GATA3, SMAD3, MET, POLD1, FANCG, BCL2L11, ACVR1B, BRCA1, ADGRA2, IRF2, FAT4, SMARCD1, ATR, MYCL, JUN, EPHA3, PRKDC, ABL1, IL7R, ASXL1, SDHB, RB1, TNFAIP3, AMER1, STAT3, GID4, MAP3K13, SF3B1, CDKN1B, SSX1, BARD1, SOX2, CREB3L2, KDR, FGF23, MEN1, PDCD1, PIK3R1, TGFBR2, EP300, RAD52, CDKN1A, TET3, IDH2, PLCG2, CDH1, KEAP1, HGF, KMT2C, JAK1, FANCL, FAS, ROS1, MED12, IGF1R, RHOA, U2AF1, RANBP2, NTRK1, PRDM1, FOXL2, FGFR4, BRIP1, MTOR, MDM4, TNFRSF14, KDM5C, PIK3CB, MLH1, CCND1, MAP2K4, CTNNA1, PDGFRB, ETV6, KAT6A, AKT1, PRKCI, CD79B, DOT1L, EPHA5, KDM6A, MYB, RAD50, GATA4, HNF1A, LRP1B, FEV, IKBKE, PIK3CA, FGF6, TET1, NF2, IDH1, BCOR, LZTR1, GRM3, MST1R, BTG1, NOTCH1, NFE2L2, ERBB4, MAP3K1, LCK, PRKACA, CXCR4, RET, HSP90AA1, TERT, TOP1, PBRM1, PMS2, TSHR, TCF7L2, KMT2D, PARP3, PDK1, DNMT3A, IKZF1, TSC2, MPL, TSC1, ZNF217, ACVR2A, MDM2, BCORL1, RAF1, AR, NOTCH2, CCN6, CCND3, CD79A, FUBP1, WT1, PARP1, GLI1, CARD11, EGFR, CTCF, ERG, DICER1, MSH2, CDC73, SNCAIP, BTK, CBL, XRCC2, NF1, AXIN2, RPTOR, NTRK3, CDK12, TMPRSS2, PRSS1, TFE3, FLT3, SOCS1, RNF43, ERBB2, PPP2R1A, KIT, FLT1, ABL2, CREB3L1, GATA2, KDM5A, EPHB1, PDGFRA, VHL, XPO1, ITK, CREBBP, NBN, AXIN1, FAT1, GRIN2A, KMT2A, TEK, NCOR1, KLHL6, TGFBR1, ATRX, FH, BRAF, NUP93, CIC, APC, SMAD4, TAF1, ARAF, MERTK, AKT3, PTCH1, MAP2K1, TET2, ATM, ETV5, SS18, BCR, FGF19, STK11, FANCA, FGFR2, CSF1R, FBXW7, FANCF, MSH6, TBX3, CCNE1, RUNX1T1, DAXX, ARID2, IRS2, ARID1B, IRF4, RBM10, NCOA2, MRE11, SDHC, RAD51D, SMARCB1

Column: 41467_2022_33351_MOESM6_ESM.xlsx-SKCM_CN-Gene
Caption: Only samples with treatment-naïve status were retained for the mutational signature analysis (Supplementary Data **2_Treatment status data**)  Supplementary Data 2
Genes (47): LYN, FOXL2, TERT, DOT1L, SPEN, FAT4, STAG2, AURKB, EMSY, TAF1, ERBB3, ROS1, PREX2, NF1, NRAS, APC, KEL, KRAS, CTNNB1, KIT, EGFR, PIK3CB, BTK, PIK3CG, FUBP1, ERBB4, FGF3, BRAF, ASXL1, GLI1, PAX5, EPHA7, CDK12, ATRX, EPCAM, MET, SSX1, SNCAIP, IL7R, RBM10, PDGFRB, GNAS, ARID1A, SUFU, FUS, FGFR2, MED12
